Paper: PMC3825664
Source: Rummagene, which extracts columns of genes from supplementary tables. Genes are given as human symbols even where the study used another organism, and not in the table's order.

Column: cmo-7-2013-279.nxml--Gene_symbol
Caption: we identified 31 genes with common expression changes in at least two independent studies (**Table 2**)  Common gene alterations seen in OPMLs identified by microarray studies.aLORCLSPKRT1KRT10KRT19CXCL9CXCL10CXCL13EVA1HSPA4LHSPB3HPSEPTPRZ1COMPLRRC15DPYSL3ELF3BHLHB2POSTNSERPINB1CH25HARL1GTF2E2AGASEC23AACTA1CSRP3IFI44USP18MYH2DPYD
Genes (30): GTF2E2, SERPINB1, SEC23A, IFI44, CXCL10, CSRP3, CH25H, HSPA4L, DPYSL3, CXCL13, MPZL2, PTPRZ1, MYH2, ELF3, USP18, ACTA1, CXCL9, CALML5, BHLHE40, KRT1, KRT10, HSPB3, COMP, DPYD, LRRC15, POSTN, AGA, ARL1, HPSE, KRT19
